Paper: PMC10954959
Source: Rummagene, which extracts columns of genes from supplementary tables. Genes are given as human symbols even where the study used another organism, and not in the table's order.

Column: 401_2024_2708_MOESM1_ESM.xlsx-SupplementaryTable3-Unnamed_3
Genes (65): ACTB, ACTG1, ADAM18, AKT3, AP2A1, APLP1, ARF4, ARMCX5-GPRASP2, ATXN2, C1S, CCDC169-SOHLH2, CHD6, CLU, COL18A1, COPS9, DAPK1, DYNLRB1, EIF3D, EIF3I, ENAH, ENO2, FBXW8, FOXP1, GAS1, HECTD4, HFM1, ITGB5, KIF26B, KLRC4, KLRC4-KLRK1, LILRB3, LRP10, MAGI2, MAPK7, MBD5, MTCL3, MVP, NF2, NUCB1, OR51B5, PARG, PCDHA1, PCDHGA1, PCDHGA2, PCDHGA3, PCDHGA8, PCDHGB1, PCDHGB2, PCDHGB3, PMM2, PRR13, PTGDR, PTGDS, PTOV1, PTPRM, RNF138, RPS6KB1, RUVBL1, SEPTIN14, SPARC, SULF2, THEMIS, TRAPPC3L, TYROBP, ZNF791

Column: 401_2024_2708_MOESM1_ESM.xlsx-SupplementaryTable3-Unnamed_6
Genes (57): ACTB, ACTG1, ADAMTSL1, AK3, ASXL2, ATN1, BMS1, C1S, CADPS2, CATSPER3, DENND6A, DLGAP2, EMILIN1, ERGIC3, GHR, GOLGA4, HBD, HBG1, ID1, IRAK3, IRF3, KCNMA1, KIAA0408, KLRK1, LAMA1, LAMA2, LCNL1, LNX1, LPAR1, NAA60, NBL1, NDRG1, NDUFA11, NFKBIB, NMNAT2, OLFM2, PACS2, PCDHA9, PCDHGA8, PIEZO2, PODN, PRKDC, PTGDS, PTGER2, RNASEK, RNF125, RRH, SEPTIN14, SOHLH2, SPAG17, SUPT6H, SYT1, TARBP1, TESC, TUFM, ZFP64, ZNF500
